Gene lists read by software from the paper's tables and supplementary files (Rummagene). Names were converted to human gene symbols, whatever the organism studied; row order is not kept.

Genes (143): BMP1, BMP2, LEP, AGT, ADIPOQ, IL17A, LPIN1, NCOR1, NDRG4, INS, RORA, MMP9, FTO, TWIST1, ACACB, PPARG, GADD45A, MIF, NDN, RARA, NR2F1, NR3C1, LIF, EBF1, SFRP4, SREBF1, EGR2, AHR, SPP1, PPARD, NAMPT, PCK1, ACACA, NCOR2, LPIN2, TGFB1, IL22, PNPLA3, SP1, PRLR, E2F1, CEBPD, CEBPB, BMP4, SLC2A2, NR1H3, RBL2, RXRA, ACAT1, SLC6A5, CNTFR, KLF5, AHSG, STAT1, IL6R, CD36, HIF1A, IRS2, FABP4, SCD, CYP26B1, PTPRE, UCP1, PCK2, SERPINE1, FGF21, SMAD3, CYP26A1, OSM, MKKS, GATA2, MEF2A, STAT3, WNT5B, RXRG, IRS1, CFD, TRIB3, IL6ST, MEF2D, HMGA1, MEF2B, UCP2, PLIN2, GATA3, WNT10B, CREB1, ENPP2, E2F4, GH1, FOXO1, NCOA1, LPL, WNT1, LIFR, DDIT3, DGAT1, RETN, IRS4, PTGIS, RBL1, AQP7, LMNA, PPARGC1A, TLR4, CETP, IL1B, LIPE, LPIN3, EPAS1, PPARA, AGRP, SOCS3, KLF7, LACTB, CELF1, KLF15, DVL1, STAT5A, KLF6, AGPAT2, NLRP3, HLA-DQA1, ID3, GK, HNF1A, IL6, HLA-DRB5, BSCL2, MEF2C, DLK1, GINS3, NRIP1, IGF1, GATA4, CEBPA, FOXC2, FASN, ACSS2, BMP3, ACSL1, HLA-DQB1, PLIN1
Column: JCMM-22-1805-s009.docx-0-Gene; JCMM-22-1805-s002.docx-0-Gene
Caption: Click here for additional data file

Genes (80): CNTFR, SFRP4, PRLR, GADD45A, PCK2, E2F1, SPP1, LEP, CYP26B1, IL6ST, CFD, RETN, EPAS1, LMNA, ID3, BMP2, GH1, MKKS, NRIP1, PLIN1, IL6, LIFR, STAT3, DGAT1, CD36, KLF7, KLF6, IRS2, TRIB3, HNF1A, PPARG, BMP4, MMP9, NLRP3, IL17A, TGFB1, CYP26A1, LIF, TLR4, EGR2, TWIST1, DDIT3, IL1B, AGRP, UCP1, LPIN3, MEF2C, FABP4, MEF2B, BMP1, GATA2, IGF1, NAMPT, AHSG, GATA4, DVL1, KLF5, EBF1, FOXO1, PTGIS, HMGA1, RBL1, CEBPB, ADIPOQ, RXRG, CETP, IL6R, LACTB, SERPINE1, OSM, ACSS2, NR3C1, LPL, PTPRE, ACSL1, SOCS3, MEF2A, AQP7, NCOR2, LIPE
Column: JCMM-22-1805-s009.docx-1-Description; JCMM-22-1805-s003.docx-0-Description
Caption: Click here for additional data file

Genes (83): CDK12, NRAS, NDRG1, NOTCH1, CLSPN, ATR, TJP1, ARID1A, PTEN, CLASP2, ACO1, POLR2B, MAP3K4, HGF, SETDB1, DNMT3A, HDAC3, ERBIN, GNAS, MED12, MECOM, CSDE1, GPS2, SETD2, NCKAP1, CASP1, ACTG1, SIN3A, NF1, BRCA1, TFDP1, TP53BP1, PIK3CA, MYH10, HSP90AA1, CUL2, STAG2, TOM1, ATF1, ITSN1, CHD4, KRAS, GOLGA5, YBX1, MLH1, SOS1, F8, CCAR1, CHD1L, BRAF, EIF4A2, STAG1, CTNNB1, ADGRL2, RHOA, TGFBR2, NR4A2, BRCA2, FMR1, RB1, AFF4, MAP4K3, ASPM, EIF2AK3, DLG1, TP53, ATIC, TBX3, BMPR2, CCT5, FLT3, ASH1L, TCF7L2, ATRX, AMER1, KMT2B, MRTFA, TRIO, DDX5, BAP1, BAZ2B, NSD1, FBXW7
Column: JCMM-22-1805-s009.docx-3-Gene; JCMM-22-1805-s005.docx-0-Gene
Caption: Click here for additional data file

Genes (68): TRIO, SIN3A, CCAR1, ASH1L, CUL2, ATF1, BRCA1, HDAC3, ASPM, SETDB1, MYH10, FMR1, NCKAP1, TP53, MAP3K4, TJP1, KRAS, ACO1, EIF4A2, MAP4K3, MED12, ADGRL2, RB1, BRAF, GNAS, ERBIN, GOLGA5, NRAS, BRCA2, STAG2, MLH1, NSD1, DDX5, NDRG1, BAP1, SOS1, STAG1, TP53BP1, DNMT3A, ARID1A, SETD2, DLG1, ATIC, CASP1, PIK3CA, NF1, RHOA, GPS2, TOM1, ACTG1, AFF4, YBX1, CSDE1, POLR2B, MECOM, CTNNB1, ATRX, ITSN1, CHD1L, TFDP1, PTEN, CHD4, CDK12, HSP90AA1, ATR, BMPR2, CLASP2, CCT5
Column: JCMM-22-1805-s009.docx-4-Driver_and_Obesity-related_Genes_used_for_NMF_clustering_analysis_RPPA_mass-spectometer_data_from_TCGA; JCMM-22-1805-s006.docx-0-Driver_and_Obesity-related_Genes_used_for_NMF_clustering_analysis_RPPA_mass-spectometer_data_from_TCGA
Caption: Click here for additional data file

Genes (132): CREB1, IGF1, MEF2B, LPL, FGF21, AHSG, OSM, ADIPOQ, NDN, KLF6, MKKS, CETP, INS, CYP26A1, IL1B, BMP2, PPARGC1A, PCK2, AGRP, PRLR, WNT10B, GH1, STAT5A, BMP4, TGFB1, LPIN3, GATA3, RBL2, LPIN1, TWIST1, BMP3, UCP1, NLRP3, LIPE, CEBPA, UCP2, FOXO1, ACACA, IL6ST, PCK1, DLK1, NR2F1, BSCL2, IL6, FABP4, LIFR, DGAT1, CEBPB, LIF, PTGIS, E2F4, RXRA, LEP, HMGA1, EPAS1, EBF1, PLIN1, RBL1, NR3C1, BMP1, STAT1, NCOR2, ACSS2, AQP7, SLC6A5, SCD, DDIT3, EGR2, SERPINE1, DVL1, IRS4, IL22, MEF2A, SFRP4, CNTFR, HNF1A, SP1, AGT, SLC12A2, TLR4, WNT5B, IRS2, RXRG, GK, TRIB3, GATA4, RORA, CEBPD, NRIP1, CD36, ACAT1, NDRG4, PPARG, AGPAT2, E2F1, NCOR1, SPP1, STAT3, PNPLA3, PTPRE, SMAD3, KLF7, CYP26B1, GINS3, RETN, ID3, LACTB, LMNA, NCOA1, MIF, GADD45A, ACSL1, CFD, SREBF1, KLF15, MMP9, IL6R, MEF2C, MEF2D, KLF5, PPARD, RARA, WNT1, IRS1, SOCS3, NR1H3, IL17A, PNPLA2, HIF1A, LPIN2, GATA2, FOXC2
Column: JCMM-22-1805-s009.docx-4-Driver_and_Obesity-related_Genes_used_for_NMF_clustering_analysis_RPPA_mass-spectometer_data_from_TCGA_2; JCMM-22-1805-s006.docx-0-Driver_and_Obesity-related_Genes_used_for_NMF_clustering_analysis_RPPA_mass-spectometer_data_from_TCGA_2
Caption: Click here for additional data file

Genes (28): MMP9, AHSG, ENPP2, CFD, SERPINE1, SCD, ACSL1, AGT, NAMPT, PLIN2, SFRP4, SPP1, PTGIS, LIPE, LPIN2, BSCL2, RETN, HMGA1, LACTB, BMP1, HLA-DQB1, CD36, AHR, PLIN1, CEBPB, IGF1, HLA-DRB5, TGFB1
Column: JCMM-22-1805-s009.docx-6-1; JCMM-22-1805-s008.docx-0-1
Caption: Click here for additional data file

Genes (29): LPIN2, NAMPT, TGFB1, TP53, ENPP2, FASN, SCD, ACSL1, AGT, NR3C1, RETN, LIPE, CEBPB, AHR, HLA-DQB1, IGF1, BMP1, IRS4, PLIN1, PLIN2, MMP9, IRS2, CFD, E2F4, SFRP4, AHSG, HLA-DRB5, BSCL2, HLA-DQA1
Column: JCMM-22-1805-s009.docx-6-2; JCMM-22-1805-s008.docx-0-2
Caption: Click here for additional data file

Paper: PMC5824367
